Source: Rummagene, which extracts columns of genes from supplementary tables. Genes are given as human symbols even where the study used another organism, and not in the table's order.

Genes (10): LRRFIP1, BANF1, MRE11, DHX29, IFI16, TLR9, STING1, AIM2, DDX60, DDX41
Column: 41598_2018_26487_MOESM1_ESM.docx-0-Identified_protein
Caption: the sensor proteins they are bound to are being increasingly reported these days (Table **S1**)  Dataset 1

Paper: PMC5986806
